Paper: PMC5799291
Source: Rummagene, which extracts columns of genes from supplementary tables. Genes are given as human symbols even where the study used another organism, and not in the table's order.

Column: 41598_2018_20215_MOESM2_ESM.xlsx-F-network_formal_descr-Host_Gene
Caption: Supplementary Data
Genes (302): ABCA6, ABCF1, ABHD3, ABLIM2, ACADVL, ADGRB2, AKT2, ALDH4A1, ANK1, AOPEP, AP1B1, AP3S2, ARB2A, ARF1, ARFGAP1, ARHGAP10, ARHGAP6, ARHGEF11, ARL10, ARPP21, ARRB1, ASTN1, ATAD2, ATP2B2, ATP5MK, ATP6V0A1, B9D1, BCAR3, C3orf52, CACNG8, CALCR, CAMK1D, CAPN15, CCAR1, CCDC180, CCDC186, CCPG1, CD22, CDC16, CDC20B, CELSR3, CHD2, CHLSN, CHM, CHPF2, CHRM2, CKAP5, CLCN5, CLMB, CNNM4, CNTNAP2, COL27A1, COPZ1, COPZ2, COX7C, COXFA4L3, CPSF1, CSK, CTDSP1, CTDSP2, CTDSPL, CTPS2, CUL2, CYLD, DALRD3, DDIT3, DENND4A, DGCR8, DHX30, DICER1, DIP2C, DKC1, DMD, DNAJC5, DNM1, DNM2, DNM3, DNMT3A, DPCD, DPY19L1, EDA, EGFL7, EIF4A2, EIF4H, ELMO3, EML2, EPCAM, ERBB4, EVL, FADS1, FAM114A1, FAM184A, FAM78B, FASTKD2, FBXL18, FBXW7, FGF13, FGF14, FKBP5, FOCAD, FOXP1, FSTL1, FUT8, GABRA3, GABRE, GALNT10, GALNT7, GIPR, GLYCTK, GPC1, GPR75-ASB3, GREB1, GRID1, GRM8, GULP1, HBS1L, HDAC4, HDAC9, HECW1, HNRNPK, HOXC5, HPS1, HS3ST3A1, HS3ST4, HUWE1, IARS1, IARS2, IGF2, ITGAL, JMJD1C, KANSL2, KCNH8, KDM1A, KHSRP, KIAA1217, KIF18A, KIF1B, KLF7, KLHL25, KLHL3, LAPTM5, LARP7, LIMA1, LIN7A, LINGO2, LMBRD2, LMTK1, LPIN1, LPP, LYST, MAML2, MAP1B, MAP2K4, MAP7D2, MAPK8IP3, MCM7, MEAF6, MEST, MGA, MGAT4B, MIB1, MLLT3, MLLT6, MRC1, MRE11, MTUS1, MYH6, MYH7B, NAA25, NAALADL2, NALF1, NAV1, NDE1, NDUFS8, NEIL1, NELFA, NELFE, NFATC2, NFATC2IP, NFYC, NGB, NHERF1, NHSL1, NOP56, NOS1AP, NR6A1, NSRP1, NVL, OSBP2, OSBPL1A, PANK1, PANK2, PANK3, PATJ, PAX5, PCBD2, PCDH15, PCNX3, PDE2A, PDE4D, PDHX, PHC2, PHF2, PITPNC1, PKD1, PLPPR3, POFUT1, PPARGC1B, PPFIA1, PPP2CA, PPP3CA, PRKCA, PRKD2, PRKG1, PRKRIP1, PTBP1, PTK2, PTPRN, PTPRN2, PYROXD2, R3HDM1, RAB3GAP2, RAB40B, RADX, RALGAPB, RASSF3, RBM47, RCL1, RIPOR3, RNF130, RPS6KA1, RPS6KA2, RPS6KA4, RTL1, RUBCN, SACK1H, SCD5, SCP2, SDCCAG8, SEC24B, SEC61A2, SEMA4G, SEPTIN6, SGCZ, SH3RF3, SH3TC2, SHOC2, SIDT1, SKA2, SLC25A17, SLIT2, SLIT3, SMC4, SOX5, SPINK8, SREBF1, SREBF2, SRSF2, STRN3, STX1A, STXBP5L, SVIL, SYNE2, TANGO2, TENM4, TIGD1, TLE3, TLN2, TMEM164, TMEM232, TMEM245, TMF1, TNKS, TOMM40L, TP63, TPST2, TRIM25, TRPM1, TRPM3, TRRAP, TTF2, UCKL1, UGT8, UQCC2, VPS13B, VPS39, VWA5B2, VWA8, WDR26, WDR44, WDR82, WLS, WNT9A, WWP2, XKR6, ZFR, ZNF141, ZNF207, ZNF710, ZNF766, ZNRF2, ZRANB2

Column: 41598_2018_20215_MOESM2_ESM.xlsx-IS-network_formal_descr-Host_Gene
Caption: Supplementary Data
Genes (243): ABCA6, ABCF1, ABLIM2, ADGRB2, AKT2, ALDH4A1, ANK1, AOPEP, AP1B1, AP3S2, ARF1, ARFGAP1, ARHGAP10, ARHGAP6, ARHGEF11, ARL10, ARPP21, ARRB1, ASTN1, ATAD2, ATP2B2, ATP5MK, ATP6V0A1, B9D1, C3orf52, CALCR, CAPN15, CCAR1, CCPG1, CDC16, CDC20B, CHD2, CHLSN, CHM, CHRM2, CKAP5, CLCN5, CLMB, CNNM4, COL27A1, COPZ1, COPZ2, COX7C, CTDSP1, CTDSP2, CTDSPL, CTPS2, CUL2, CYLD, DALRD3, DDIT3, DENND4A, DHX30, DICER1, DIP2C, DKC1, DMD, DNAJC5, DNM2, DNMT3A, DPCD, DPY19L1, EDA, EGFL7, EIF4A2, EIF4H, EML2, EPCAM, ERBB4, EVL, FADS1, FAM114A1, FAM184A, FAM78B, FASTKD2, FBXL18, FBXW7, FGF13, FGF14, FKBP5, FOCAD, FOXP1, FUT8, GABRA3, GABRE, GALNT10, GALNT7, GIPR, GPC1, GPR75-ASB3, GRID1, GRM8, GULP1, HBS1L, HDAC4, HECW1, HNRNPK, HOXC5, HPS1, HS3ST3A1, HS3ST4, HUWE1, IARS1, IGF2, ITGAL, JMJD1C, KANSL2, KDM1A, KIAA1217, KIF1B, KLF7, KLHL25, KLHL3, LAPTM5, LIMA1, LIN7A, LINGO2, LMBRD2, LMTK1, LPIN1, LPP, LYST, MAP1B, MAP2K4, MAP7D2, MAPK8IP3, MCM7, MEAF6, MEST, MGA, MGAT4B, MLLT3, MLLT6, MRC1, MRE11, MTUS1, MYH6, MYH7B, NAA25, NAALADL2, NALF1, NAV1, NDUFS8, NELFE, NFATC2, NFATC2IP, NFYC, NHSL1, NOS1AP, NSRP1, NVL, OSBP2, PANK1, PANK2, PANK3, PATJ, PAX5, PCBD2, PCDH15, PCNX3, PDE2A, PDE4D, PDHX, PHF2, PITPNC1, PKD1, PPARGC1B, PPFIA1, PPP3CA, PRKCA, PRKD2, PRKG1, PTBP1, PTK2, PTPRN, PTPRN2, R3HDM1, RAB3GAP2, RAB40B, RADX, RALGAPB, RASSF3, RBM47, RCL1, RIPOR3, RNF130, RPS6KA1, RPS6KA2, RPS6KA4, SACK1H, SCD5, SCP2, SDCCAG8, SEC24B, SEMA4G, SEPTIN6, SGCZ, SH3TC2, SHOC2, SIDT1, SKA2, SLC25A17, SLIT2, SLIT3, SMC4, SPINK8, SREBF1, SREBF2, STRN3, STXBP5L, SVIL, TANGO2, TENM4, TLE3, TLN2, TMEM164, TMEM232, TMEM245, TMF1, TNKS, TP63, TPST2, TRPM1, TRPM3, TRRAP, TTF2, UCKL1, UGT8, VPS39, VWA5B2, WDR26, WDR44, WDR82, WLS, WNT9A, WWP2, XKR6, ZFR, ZNF141, ZNF710, ZNF766, ZNRF2, ZRANB2

Column: 41598_2018_20215_MOESM2_ESM.xlsx-F-network_core_formal_descr-Host_Gene; 41598_2018_20215_MOESM2_ESM.xlsx-F-network_core_formal_descr-Targeted_Gene
Caption: Supplementary Data
Genes (21): ABCF1, CKAP5, CTDSP1, EIF4H, FASTKD2, HNRNPK, HUWE1, MAP2K4, MCM7, MIB1, NDE1, NFYC, NR6A1, PANK1, PANK3, PDE4D, RCL1, SMC4, SREBF2, TMEM245, ZRANB2

Column: 41598_2018_20215_MOESM2_ESM.xlsx-IS-network_core_formal_descr-Host_Gene; 41598_2018_20215_MOESM2_ESM.xlsx-IS-network_core_formal_descr-Targeted_Gene
Caption: Supplementary Data
Genes (12): ABCF1, CTDSP1, EIF4H, FASTKD2, HNRNPK, HUWE1, MCM7, PANK1, PANK3, RCL1, SMC4, ZRANB2
